Gene lists read by software from the paper's tables and supplementary files (Rummagene). Names were converted to human gene symbols, whatever the organism studied; row order is not kept.

Genes (107): PPFIA2, SEMA5A, PRDM8, CTHRC1, SPINK6, DIP2B, MTMR12, NETO1, PLCE1, FNDC3B, ATP6V0D2, PADI1, KCNK17, MINPP1, HPGDS, TBC1D2B, HBM, AFDN, ENPEP, WIF1, SLC24A4, IL1R2, AKAP12, SLC30A3, DYDC1, CTXN2, ASB16, TRAK1, LY86, SLITRK3, CAMK2N1, USP53, BRINP1, GAREM1, USH1C, FGFBP2, DPF1, FJX1, DENND4A, OIT3, GNA13, NANS, DCT, SLC17A9, APLN, PLA2G15, MFSD12, EPAS1, HMGCS2, NECAB1, SFT2D3, TMEM121, AGBL1, CLYBL, MAP3K1, GLCE, PMEL, AVP, OSBPL11, WNT16, TSPAN10, MLANA, POMC, PSKH2, TNNI3K, TYRP1, DMXL1, MSANTD1, KCNC4, ATP11C, WIPF1, NEURL1B, CAPSL, NR4A1, FBXL15, ITCH, CIMAP3, FGD6, ADAMTS4, USP12, SMURF1, MED10, PHLDB2, IL17REL, FBP1, SDCBP2, RBMS3, CRYAB, ANKRD39, LXN, SERPINB10, LRRC39, IGDCC3, RGS6, VASH2, CXCL14, CLCN3, PSCA, DRC11, SLC39A10, AQP9, DPP4, FGG, WWOX, LRFN1, TNNI1, YAP1
Column: 41598_2020_68931_MOESM3_ESM.xlsx-Table_S4-1-Unnamed_7
Caption: age class and 163 DEGs in the 11-week age class (Fig. 3, Supplementary Table **S4**)  Supplementary Information 3

Genes (89): PDLIM3, PNOC, PMEL, IGSF9B, POU2AF1, ALDH1L2, HIC2, VIT, KCNJ16, COL8A1, LVRN, CHRNB3, FAM135B, AQP4, RHPN1, CLIC6, RXRG, COL28A1, CHRDL1, CCR7, NETO1, NKX1-2, ZNF385B, GAREM1, RPS6KA2, TSPAN16, PTX3, IGSF5, AGBL1, TLL2, DSCAM, TYRP1, TRIM36, RAP1GAP2, TBR1, SCG2, SYTL2, PACSIN1, CRYAB, POMC, SFXN5, SPOCK3, FAM241A, CNTFR, GATA2, SHQ1, RIMBP2, TMEM121, STEAP4, MFSD12, ATP6V1G3, CLIC5, ADAM19, ADRA2C, RAB32, HOXC8, SIAH3, MGLL, APOA1, IL13RA2, RORA, SRMS, HOXC9, TOGARAM2, MLANA, ACTG2, FAIM2, HECW1, DES, FAM219A, HPGDS, GATM, ATP6V0D2, STBD1, TSPAN10, VAT1L, BICD1, AQP9, HOXA9, PPP4R4, LRRC39, DGKQ, TM4SF1, SORCS1, ZBTB37, EDIL3, FOLH1, CLDN8, OTOR
Column: 41598_2020_68931_MOESM3_ESM.xlsx-Table_S4-2-Unnamed_7
Caption: age class and 163 DEGs in the 11-week age class (Fig. 3, Supplementary Table **S4**)  Supplementary Information 3

Genes (15): TYRP1, ATP6V0D2, MLANA, GAREM1, AQP9, HPGDS, PMEL, MFSD12, AGBL1, POMC, LRRC39, CRYAB, TMEM121, NETO1, TSPAN10
Column: 41598_2020_68931_MOESM3_ESM.xlsx-Table_S4-3-Unnamed_1
Caption: age class and 163 DEGs in the 11-week age class (Fig. 3, Supplementary Table **S4**)  Supplementary Information 3

Paper: PMC7374586
